Paper: PMC9988232
Source: Rummagene, which extracts columns of genes from supplementary tables. Genes are given as human symbols even where the study used another organism, and not in the table's order.

Column: pai-31-181.nxml--Primary_antibody
Caption: Immunohistochemistry (IHC) for ER, PR, p53, and MMR (MSH-2, MSH-6, MLH-**1**)  Immunohistochemistry Protocols on Dako Autostainer Link 48 With EnVision Flex Detection SystemEstrogen Receptor (ER)Progesterone Receptor (PR)P53MLH-1MSH-2MSH-6PMS-2CD10GATA-3TTF-1
Genes (6): MLH1, MME, MSH2, MSH6, PMS2, TP53
